Source: Rummagene, which extracts columns of genes from supplementary tables. Genes are given as human symbols even where the study used another organism, and not in the table's order.

Genes (135): ABCC8, ABHD1, ACTB, ADAM9, APOLD1, APOM, ARHGEF5, ARID1A, ASPH, ATAD5, ATM, ATP1B1, AXIN2, BAK1, BBS4, BLK, C4A, CACNB3, CASP9, CCR2, CD2, CD200, CDK10, CDYL, CHCHD2, CPTP, DDR1, DOK4, DUOXA2, EIF2B5, ELOVL3, EPB41L5, FANCM, FCN3, G3BP2, GLIS2, GOLGA6B, H3C10, H4C6, HCN2, HNF1B, IFT25, IKBKE, IL27RA, IRF2BPL, KCNK17, KLF4, KLHL13, LCK, LIF, LRP5, MAP3K21, MAPT, MARF1, MAZ, MDM4, MME, MMGT1, MRE11, MST1R, MT3, MTRFR, NDUFS4, NEO1, NEUROD6, NPLOC4, NPM1, NPTX1, NR4A2, OPRPN, OR51E2, OR5K3, OTX2, PCID2, PDCD5, PDGFRB, PER2, PIEZO1, PLAU, PLCD1, PLCG1, PNP, POLR2D, POLR2L, PPP1R3B, PPP3CA, PRKCD, PRR5, PSAPL1, PSMB10, PSMC1, RAP1GDS1, RARB, RB1, RELL1, RET, RHOG, RND3, RNF112, RPS3, RTN2, RTN4R, S100A7, SCGB1A1, SCN4A, SCN4B, SECISBP2, SEMA6A, SEMA7A, SET, SHC1, SHOX2, SLC35B3, SLC39A10, SMAD7, SNCA, SNRPC, SRGAP2C, STAT1, STAT3, SYNGR1, SYNJ1, SYT1, TIGAR, TNFAIP3, TOMM20L, TRAF2, TRIM25, TRPV4, UPF3B, VEGFA, VPS9D1, WNT4, WNT7A, ZP3
Column: bt-30-1-98-supple2.xlsx-GO_BP-Unnamed_825

Genes (137): ADAMTS12, ADAMTS9, ALDH6A1, ASAP3, ASNS, ATP1A1, ATP2B4, AXIN1, BCL10, BORA, BST2, C1QTNF8, C4B, CACNA2D4, CACTIN, CAMK2A, CAT, CAV1, CCDC136, CCDC47, CCNP, CDC20, CDY2A, CHD1L, CHST9, CTU1, CXCR4, DENR, DNAAF19, ENAH, ENPP2, EOMES, GPT2, H3C2, H4C12, HACD1, HELT, HRH4, HSPBAP1, ING4, KDM5A, LCN2, LINGO1, LOX, LRP8, LUZP1, LY9, LYZ, MAP3K12, MAPK11, MAPKAP1, MBL2, MBP, MECP2, MEX3D, MID1IP1, MORF4L2, MRE11, MST1, MT-ATP6, MT3, MYO1G, NDUFS3, NLGN3, NOS2, NPHS1, NPTX2, NPY5R, NR0B2, OR4F29, OR5K4, P2RX4, PDCD5, PIM3, PKDCC, PLAUR, PLCZ1, POLR2E, POLR3B, PRDM15, PREX1, PRKCE, PRKCZ, PSMD5, PTPN1, PUM1, RALGAPA2, RAP2C, RASA1, RBM3, RBP4, RHEB, RNF112, RPE65, RPL10A, RPS6KB1, RSAD2, SALL1, SCG2, SCN4B, SCN5A, SCP2, SERPINF2, SETMAR, SFPQ, SHH, SLC35H1, SLC8A1, SNRPD1, SOD1, SOX1, SPA17, SSH1, STAT3, STAT5A, SYNJ1, SYNJ2BP, SYT4, TAOK2, TESPA1, TNRC6C, TP53, TRERF1, TRIM24, TRIM27, TRPC3, UMPS, UPF3A, USP5, VNN1, WNK1, WNT5A, WNT7B, YPEL5, YY2, ZGPAT, ZP3
Column: bt-30-1-98-supple2.xlsx-GO_BP-Unnamed_826

Genes (132): AAAS, ADGRB2, ADTRP, ARNT, ASL, ATP1A2, BABAM2, BAD, BCL2, BCR, BID, BIN3, BMP7, C4BPA, CASQ2, CAV3, CD180, CD46, CDC42, CDC50A, CEP57, CEP76, CLCA2, CLIC5, CLTCL1, COG3, CPAP, CPNE3, CXCR4, DCAF15, DDR1, DGKI, DOCK10, ENC1, ENPP3, EXO1, FASTKD1, FZD1, FZD4, GGTLC1, GPRC5B, GSTT2B, H4C1, H4C11, HES5, IL17D, LAMA2, LDHA, LEF1, LMAN1, LRP1, MAP2K5, MBOAT7, MC1R, MCF2, MDC1, MEF2C, METTL14, MGARP, MKKS, MT-ATP8, MT3, MTCP1, MYOCD, MYOZ1, NEDD4, NEFL, NHERF1, NPAS3, NPC1, NPPA, NPY2R, NRDC, OR6C65, P2RY1, PAM16, PAN2, PAX8, PDCL3, PECR, PICK1, PLIN5, PLS1, POLR3E, PRR5L, PSMC1, PSMC2, PTPRC, RAB25, RAB29, RAB3A, RAB7A, RB1, RBM4, RGS2, RING1, RNF113A, RPS16, SASH3, SCN5A, SCN7A, SELL, SFRP1, SHOX2, SIAH1, SIGIRR, SLC35C1, SNRPD2, SOX18, SOX2, SQSTM1, ST3GAL5, STAT5B, STAT6, SYK, SYNGR2, SYT5, TAF11L2, TENT4B, THOC5, TPT1, TRIB3, TRPA1, TRPM2, TRPV4, TTBK1, TYR, VDAC2, WNT7A, WNT8B, XRN1, ZSWIM4
Column: bt-30-1-98-supple2.xlsx-GO_BP-Unnamed_827

Genes (135): ACP4, AFAP1L2, ALDH5A1, ALOXE3, ARID1A, ARL1, ATAD1, ATP1A1, ATP1A3, ATP6V0E1, BCL6, BMAL1, BMPR1A, BTRC, C4BPB, CAPN3, CASP3, CAV1, CCDC47, CCKBR, CD40, CDC16, CDC50A, CDH1, CDK5RAP2, COX5A, CPNE1, CXCR4, DDX21, ERBIN, FXR1, FZD4, FZD5, FZD7, GAL, GDF6, H4C3, HPDL, HSP90B1, ISL2, JADE1, JCAD, LAMA3, LEP, LGR4, LRP4, LRRC52, LY75, MAP1LC3A, MAP2K6, MARF1, MCL1, MDK, MEF2C, MEF2D, MFN2, MPI, MT-CO1, MTG1, MTM1, MUSK, MZT1, NEUROD1, NOD2, NPM1, NPPB, NPS, NPY5R, NTF3, OGFOD2, OR6C68, PAFAH1B1, PCDH18, PCYT1B, PDPK1, PLCG2, PLCH2, PLK1, PLXNA1, POLR2F, POR, PPP2R2D, PRKAA1, PSMC3, PSMD7, PSME1, PTPN11, PTPRJ, PURA, RAB23, RAB5A, RBP4, RDX, RELA, RHBDF1, RIT2, RNF103, RPS27A, RPS3, RUNX1, SAMSN1, SAT1, SCN7A, SCN8A, SDCBP, SEMA3B, SFRP2, SHANK3, SKOR2, SLC19A1, SNRPD3, SNX6, SOX9, SS18L2, STC1, STK11, SYNGR1, SYT12, TAC1, TEX2, TMEM38A, TNS3, TRABD2B, TSC1, UBA3, UCHL1, UCK1, UTP14C, VDR, WDR77, WLS, WNT10B, WNT7B, ZBTB21, ZEB1
Column: bt-30-1-98-supple2.xlsx-GO_BP-Unnamed_828

Genes (133): ADAM17, ADAMTS2, AMBRA1, AP1M1, APBB1IP, APOBEC3B, AQR, ATP2A2, BAP1, BAX, BCL6, BMP5, BMPR2, BTC, C5, CAB39, CAMK1, CASP1, CASR, CBR4, CCNB1, CCND1, CD247, CD63, CEACAM1, COA6, COP1, CRBN, DDIT4, DSN1, DYSF, ECHDC1, EIF2AK4, EXOC1, FA2H, FTO, FYRD1, H4C4, H4C8, HGS, IFT88, IRF2BPL, ISLR2, KCNK6, KIZ, KMT2B, LBP, LGALS1, LMNA, LRP1, LRP6, LUM, LYN, MDK, MECP2, MED30, MEIS1, METRN, MINK1, MPO, MSH2, MT-CO2, MYC, NEUROD1, NF1, NFE2L2, NHERF1, NIBAN2, NME5, NOD2, NOL12, NOLC1, NPPA, NRGN, NTRK1, NUP54, PLTP, PLXNA2, POLR2G, PRKG1, PRKRA, PRL, PSMC2, PSMC4, PSMD8, PSME2, PSRC1, PZP, RAC1, RAN, RAP2C, RAPGEF6, RBM15, RBP1, RELB, RENBP, REST, RHOG, RNF2, RPS6KB1, SAA1, SCG2, SCN8A, SCN9A, SCRT1, SCX, SIX6, SKAP1, SLC25A1, SLC8B1, SNRPE, SOX15, SRC, STEAP4, STIM1, SYNJ2, TACR2, TBC1D23, TCTA, TRAF2, TRPM8, TSC2, TSLIG2, UCN, USP7, VAPA, VGF, VIPAS39, WASL, WDR1, WNT11, WT1, ZNF639
Column: bt-30-1-98-supple2.xlsx-GO_BP-Unnamed_829

Genes (132): ACTB, ADAM17, ADAMTS1, ADIPOQ, ADO, ANKRD53, ANP32A, AP1AR, ARFGEF3, ATP1A2, ATP2A2, BAG6, BRAF, BSG, CACNA1I, CAPRIN2, CASP1, CASP3, CAV2, CBFB, CCDC62, CCL2, CD244, CD3D, CD40LG, CD74, CEACAM1, CHCHD10, DDX39B, DLL4, DYNLT1, ESYT3, FZD1, GADD45B, GCNT3, GHRL, GSTO1, H4C2, H4C6, HAP1, HDAC4, HERC2, IFIH1, KGD4, KLHL25, KLHL6, KREMEN1, LAMA4, LDLR, LGALS3, LRP5, LYL1, MAP4K3, MAPK1, MAPKAPK3, MDM2, MEF2C, MEIS2, MPP1, MSH3, MT-CO3, MUC5B, NAPB, NDUFAF2, NF2, NFKB1, NIBAN2, NOL12, NOS1AP, NPR1, NTF3, NTRK2, OPN1LW, ORC2, OSTC, OTUB2, PAK1, PEX3, PIWIL3, PKN2, PLCE1, PLG, PLXNB1, PMCH, POLR2H, PRKCA, PRKCD, PRKD1, PRNP, PSMC3, PSMC5, PTPRC, RAC2, RANBP2, RBP4, RGS2, RIOX1, RNF4, ROBO1, ROBO4, RTN4, RYR2, SCN10A, SCN9A, SERPINC1, SFPQ, SH2D1A, SHROOM3, SLC25A23, SLC45A3, SNAI2, SNRPF, SP100, SPHK1, SRGAP2C, SRSF2, SYK, TACSTD2, TARBP2, TBC1D22B, TRAF6, TRIM27, TRIM46, TSHR, TSPYL6, UBE2M, USH2A, VIP, VWA1, XBP1, XDH, ZNF219
Column: bt-30-1-98-supple2.xlsx-GO_BP-Unnamed_830

Genes (132): ANGPTL8, ARHGDIA, ASPH, ATP2C2, BCL11B, BCL2, BCL6, BMP7, BTRC, C5AR1, CACNA1H, CAMK2N2, CAPRIN1, CASP8, CCL1, CCL11, CD4, CD8A, CDK13, CHP2, CLRN1, DDO, DDRGK1, DDX39B, DEFA1B, DEPDC1, DOCK7, DOK5, DUSP26, DYNLL1, F2RL3, FBXL18, FZD4, GAL3ST1, GID4, GTF2H5, H4C12, H4C5, HDAC8, HMGN5, HOMER1, HYAL3, IER5, IRX3, ISG15, ITSN2, KLF9, KMT2C, LAMA5, LHCGR, LHX5, MAP2K4, MAP3K1, MAP3K3, MAPK3, MASTL, MDM4, MEIS2, MPST, MRPS34, MRRF, MT-CYB, MYADM, MYH9, MYO1D, NFATC1, NFATC4, NGF, NPR3, NPRL3, NSF, NTF4, NTRK3, OGFOD3, OVOL1, PDZD11, PECAM1, PHYKPL, PIAS2, PLEK, PLXNB3, PNOC, POLR2I, POU4F1, PRDX2, PRKCE, PROC, PSMC4, PSMC6, PSMD9, PTAFR, PTN, PTPRJ, RAC3, RAF1, RARA, RC3H2, RCVRN, RGPD1, RGS2, RGS4, RHOC, RINT1, ROBO2, RYR3, SCN10A, SCNN1A, SERPINF1, SGPL1, SGSH, SLC39A7, SNRPG, SOX14, SOX17, SPATA2, SPI1, SSTR4, STIL, STRADB, SUSD6, SYK, TBXA2R, TBXT, THOC6, TMTC1, TRIM15, TRIM63, TSC1, YY1, ZAN, ZAP70, ZC3H12A
Column: bt-30-1-98-supple2.xlsx-GO_BP-Unnamed_831

Genes (133): ABCC1, ADAM17, AIMP1, AKAP6, ANKRD27, APOBR, ATP6AP1, B3GNT5, BCL2, BECN1, BGLAP, BMPR1B, BOLL, BTK, C6, CACNA1G, CACNG7, CALB1, CALML5, CAMK2N1, CAND1, CARD9, CASP9, CCL2, CCL24, CCNJL, CD14, CD3G, CDK1, CEP290, DCLK1, EIF4H, FZD6, GOLGA6B, H4C11, H4C13, IRX1, KITLG, KNDC1, LACRT, LAMB1, LGALS9, LHX1, LIPF, LRSAM1, LYZ, MAGOH, MAP3K5, MECP2, MGAT3, MICALL1, MIIP, MORF4L2, MST1R, MT-ND4, MTMR3, MUL1, MYOC, NAIP, NBR1, NFATC4, NFE2L1, NGFR, NKAP, NLRP2, NPY2R, NSD1, NSFL1C, NTRK1, NUCB1, NUP37, OASL, OXSR1, PA2G4, PAK2, PCLAF, PGLYRP1, PLA2G6, POLR2J, POU4F2, PPP1R9B, PRKCI, PROS1, PSMC5, PSMD1, RAB1A, RAB44, RAD21, RAG1, RCN3, REG1A, RELL1, RGS3, RLN2, ROCK1, ROR2, SCAND1, SCNN1A, SCNN1B, SDK2, SEC13, SERPINF2, SFRP2, SGTA, SIM1, SKIL, SLC15A3, SLC25A22, SMAP1, SMIM20, SMO, SMURF1, SNX6, SOX9, SRC, STAT3, SYAP1, SYT17, TACR3, TBPL1, TBXT, TCTN1, TEK, TNFSF4, TNIP2, TRIM8, TTPA, UBASH3B, USP13, VCPIP1, VIP, YWHAG, ZSWIM5
Column: bt-30-1-98-supple2.xlsx-GO_BP-Unnamed_832

Genes (132): ADA2, ADIPOR2, AGPS, AJUBA, APOM, ARRB1, ASNS, ATG5, ATP1A3, ATP8A2, BAIAP2L1, BAIAP3, BCLAF1, BEST1, BHLHE41, BPIFA1, BRCA1, BRK1, C21orf91, C5AR1, CALB2, CARD18, CASTOR2, CAT, CBLN1, CCL3, CD19, CD99, CEACAM1, CENPT, CHRNA9, CLOCK, CX3CL1, DAZ3, DDO, DDR2, DHRS12, DIXDC1, DYNLL1, EPB41L4B, FAT4, FZD8, H4C14, H4C3, IKZF4, KCNH7, KIF13A, KMT2E, LAMB2, LGMN, LIF, LIG4, LTF, MAGT1, MAN1A1, MAP3K7, MAP4K2, MAP4K4, MDC1, MEF2C, MEN1, MIP, MT3, MTMR2, MTNR1B, MUL1, MYOG, NEDD4, NEK4, NEK9, NELFE, NFE2L2, NKX2-2, NOLC1, NPY5R, NR0B2, NTRK2, NUMA1, OTULIN, PAK3, PIWIL1, PLA2G10, PLAC8, PLSCR1, POLR2K, PPARA, PPP1R11, PRKACA, PRKD1, PSMD10, PSMD2, PSMG4, PTH, RAB11FIP1, RAB19, RAB3B, RALB, RAPH1, RBM3, REG1A, RGS4, RHAG, RNASEH2B, RNF26, RP1, RPA2, RPS3, SACK1D, SAV1, SCNN1B, SCNN1D, SCX, SERPINB12, SFPQ, SFTPA2, SIM2, SLC23A1, SLIT1, SMARCAL1, SMPD1, SNAI1, SOX12, SYT3, TAF1, TBX1, TRIM25, USP17L3, WNT3, WNT4, YWHAH, ZNF598, ZSWIM6
Column: bt-30-1-98-supple2.xlsx-GO_BP-Unnamed_833

Genes (129): ACTB, AKIRIN1, ARB2A, ARHGAP24, ATP2B4, ATP5F1D, BIN3, BIRC7, CCL2, CCL3L1, CDK1, CDK5R2, CDK5RAP3, CHMP7, CTC1, CTRB2, CYP4F2, DAZ2, DCLK3, DERL1, DNAH7, DPH7, DTNBP1, EIF3A, EIF4ENIF1, FAR1, FBXW4, GAL3ST3, GNPAT, H4C8, HRK, IKZF5, IL33, ITFG2, KDM8, KITLG, LAMC1, LMO1, LRRC4C, LTK, MAIP1, MAN2A2, MAP3K12, MAP3K5, MAPK3, MARF1, MGARP, MICB, MTCP1, MTTP, MVB12B, MXRA8, MYO18A, NAPRT, NDNF, NEDD8, NEUROG3, NFE2L2, NFKB1, NFKBIZ, NKX3-1, NRAS, NUP88, PF4, PIK3R3, PKD2L1, PMAIP1, POLR2L, PPP1R12A, PPP1R9A, PRDX2, PRKACB, PRKCQ, PROK2, PSMD3, PTGS2, RAB11B, RAB1B, RAB6A, RAB8B, RAC1, RANBP1, RARA, RBM4, RELA, RNH1, ROGDI, ROR1, RPA1, RPA3, RPS6KA3, SALL4, SCNN1D, SCNN1G, SDC4, SEL1L, SH3BP5, SIX1, SLC12A6, SLC1A3, SLC25A27, SLC38A2, SLIT3, SMAD4, SMPD2, SOX17, SPAG1, SPAG6, SPSB3, SREBF1, SSH2, STK24, STK3, TAF7, TBX2, TERF2, TFEB, TOMM5, TREM2, TRPM1, TRPV1, TWIST1, TXK, TYMS, UGT1A1, WAC, WASHC5, WT1, ZFP36
Column: bt-30-1-98-supple2.xlsx-GO_BP-Unnamed_834

Genes (131): AKIRIN1, ALG1, ANAPC1, AP3B1, AQR, ARRB2, ATCAY, ATP13A3, ATP6V1E2, BCR, BIRC6, BMPR2, BTBD18, CA2, CASP8, CASR, CCL3, CCL4, CCM2, CCNF, CD1A, CDC73, CXCR4, CYBRD1, DBF4B, EIF3B, FERMT1, FKBPL, GAR1, GOLGA7B, GZF1, H4C2, IKBKG, INPP5K, KCNE2, KCNK9, LAMC2, LLPH, LMO2, LMOD3, LYN, MAN2A1, MAPK8IP1, MARS2, MBTPS2, MCPH1, MET, MFHAS1, MGAM, MIF, MME, MOV10L1, MS4A3, MSH2, MUL1, MYLK, NAB2, NAPA, NFE2L1, NFKB1, NFKBIA, NKX6-1, NSF, NUP98, OPRD1, PCGF6, PCNP, PF4V1, PHF23, PKN1, PLIN5, PML, PMPCB, POMK, PPARA, PPARD, PRKACG, PRKCZ, PRKDC, PRKN, PSEN1, PSMC6, PSMD11, RAE1, RAF1, RASA1, RB1, RELB, REPS2, RIC8A, ROR2, RORA, RPA2, RPS19, RTN4R, SCNN1G, SCO1, SCRT2, SHC4, SHTN1, SKI, SLIRP, SNCA, SNX16, SOCS3, SOD2, SPTA1, SRCIN1, SRPK1, STK4, TAF11L2, TBL1XR1, TBX5, TBXA2R, TERT, TESMIN, TFPI, TLK1, TNFRSF4, TRIM37, TRIM41, TSKS, TYK2, TYR, UBAP2L, UPF1, VTCN1, WFS1, WNT4, YY1, ZEB1
Column: bt-30-1-98-supple2.xlsx-GO_BP-Unnamed_835

Genes (128): ACTR10, ADTRP, ARHGEF5, ARL2, ASIC2, ATF3, ATP6V1G1, ATP7A, B2M, B4GALT6, BDKRB1, BHLHE40, BMP2, BRCA2, C7, CA9, CALCA, CAPRIN2, CCL2, CCL3, CCL5, CD1B, CDC25B, CDC5L, CEP290, CFP, CHRNA6, CPNE5, CRIPTO, CRLF3, CXCL9, DCAF1, DNAJC30, EIF3D, ELP1, FZD3, FZD5, GPR143, H4C5, HIF3A, HNF1B, ITGB1BP1, JAM3, KDM5A, KITLG, LBP, LHX8, LIN28A, LMO7, MAGEA3, MAGED1, MARF1, MCU, MITF, MMUT, MSH3, MTHFD2L, MYO5A, NDFIP1, NFE2L2, NFKB2, NFKBIL1, NLGN3, NME1, NR2F1, NTRK2, NTSR1, OPRK1, PALB2, PARD3, PAWR, PAX2, PCBP4, PIP4P1, PKIB, POLR1B, PPARG, PRDM14, PRKAA1, PRLR, PROK2, PSMD12, PSMD4, PYROXD1, RALB, RANBP2, RB1, RBM27, RCC2, RECK, REST, RFT1, RGS2, RHBDD1, RIOK3, RNF2, RPA3, RPL24, RPS6, RPSA, RTP4, SEH1L, SFTPD, SHH, SLC22A17, SLC45A3, SNAP29, SOD1, SORL1, SPTAN1, STK10, STK26, SUDS3, TAF7L, TBC1D24, TBX15, TEAD2, TGFB1, TMEM231, TNIP2, TP63, TXN, UBE3B, UCP2, VPS33A, WNT10B, ZC4H2, ZFX
Column: bt-30-1-98-supple2.xlsx-GO_BP-Unnamed_836

Genes (133): ACBD6, ACTL6B, ADGRB3, ARHGAP4, ARR3, ARRB1, ASPA, ATF4, ATP5MF, ATP8B1, B4GALT5, BCL2L1, BCL3, BDKRB1, BRDT, BRSK2, BTG2, C17orf75, CALCR, CAPN1, CCDC88A, CCL19, CCL3, CCL7, CD1C, CD27, CD4, CDC25C, CDKL1, CHST6, CPTP, CRIPTO3, DEGS1, DGKZ, EIF3F, FBXL15, FZD3, GDF15, GPCPD1, H4C13, IKZF4, IL20RB, IL38, JADE1, KDM5A, KLHL9, KPNA7, L2HGDH, LMNA, LMX1A, MAPKAPK3, MAPT, MED1, MGMT, MITF, MLH1, MOV10L1, MPP2, MSH4, MUS81, MYBPC3, NBN, NDRG4, NFKB1, NFKBIA, NKX3-1, NME2, NMI, NR4A2, NTSR1, NUAK1, NUMB, OPRM1, PAQR8, PAX2, PAX6, PCGF5, PCLAF, PERP, PFKL, PIGQ, PPARD, PRAMEF14, PRAMEF33, PRKAA2, PRKCZ, PRKG1, PROX1, PSMD1, PSMD13, PSMD5, PTK2, PUM1, RANGAP1, RAP1A, RASAL1, REEP6, RIC3, RNH1, ROBO1, RPL26, RPS27A, RPS3, SASH3, SCARF1, SERPINB12, SETDB2, SGIP1, SIGIRR, SLAMF8, SLC13A2, SLC25A37, SMURF2, SORL1, SOX9, SPIN2A, SPTB, STK11, STMN1, TBC1D25, TBX3, TCN1, TCTN1, TGFB1, TH, TMEM108, TTC21B, TYRO3, UCP3, WIPF3, ZIC2, ZNF35, ZSWIM4
Column: bt-30-1-98-supple2.xlsx-GO_BP-Unnamed_837

Genes (129): ABCE1, ACOD1, ANGPTL6, AP5Z1, ARHGAP31, ARL3, ARRB2, ASCL1, ASS1, AURKA, AURKB, BAD, BCCIP, BDKRB2, BMP4, BMP7, BRCC3, CA6, CAMK1, CARD11, CARD14, CCL21, CCL4, CCL8, CD19, CD1D, CD28, CELF4, CEP57, CERS5, CHCHD10, CLEC7A, CNOT8, COXFA4, CXCL6, DDX41, DGAT2, DUOX1, EIF3G, ELOF1, EPDR1, FBXO31, GMFG, GPR68, GRHL2, H4C14, HNF1B, HOOK3, IKZF5, IL21, IQGAP1, KMO, KMT2A, KMT2E, LCAT, LCK, MAPK1, MARK3, ME1, MIF, MSH5, MTA1, MYC, MYEF2, NCK1, NFKBIA, NFKBIB, NHEJ1, NODAL, NR0B2, NUP214, OAZ1, OMP, OR11H12, OSM, PAX4, PAX8, PDE2A, PFN1, PGAM1, PGLYRP4, POR, PPAT, PRAMEF19, PRKAG1, PRMT7, PROX1, PSCA, PSMD2, RBM10, REC8, RGN, RGR, RNASEH2B, RNF8, ROBO2, ROGDI, RPS6KA2, RREB1, S100A1, SCD5, SEMA4G, SENP2, SFPQ, SIAH1, SLC25A12, SMOC2, SOX4, SP1, SPTBN1, STBD1, TATDN2, TCN2, TEK, TGFB1I1, THBD, TMEM127, TNKS, TRAK2, TRIM72, TYRO3, UBL5, UQCRC1, VASH2, VPS9D1, XCL2, XRN1, ZBTB16, ZCCHC3
Column: bt-30-1-98-supple2.xlsx-GO_BP-Unnamed_838

Genes (128): ASAP1, ASCL2, ATAD5, ATM, ATP6V1D, AURKC, BECN1, BMPR1B, BRSK1, CAD, CALCB, CALM1, CAPNS1, CASQ1, CBL, CCDC62, CCL11, CCL3L3, CCL5, CCNB3, CD1E, CDK1, CENPU, CLIP1, CXCL11, DCAF10, DDX4, DHX58, DOCK5, DOT1L, EIF2AK4, FBLIM1, FMN2, FOXRED2, GRHL3, HMGN3, JAM3, JHY, LCN2, LCP1, LEPROT, LGMN, LRP1, MACROH2A1, MAPK3, MFNG, MIEF1, MITF, MMP8, MSX1, MTMR6, MTSS2, MYD88, NAA50, NCOA1, NDUFA9, NFKBIL1, NFRKB, NKX2-4, NONO, NOS1, NRP1, NSFL1C, OAS2, OAZ2, OPHN1, OR51E2, ORMDL3, P2RX1, PAX5, PFN2, PGLYRP1, PGM1, PHOX2A, PIAS1, PRAMEF20, PRAMEF4, PRCD, PRDM12, PRKAR1A, PRKDC, PRRX1, PSMD3, PSMD7, PSME1, RAP1B, RAP2B, RBM3, RECK, RGN, RHO, RMI1, RMND5B, RNASEL, RNF185, ROCK1, RPL23, RPS6KB1, RYR1, S100A7, SEMA3G, SHC1, SLC4A2, SMO, SP100, SPTBN2, SRGAP1, SRP9, SRSF1, SULT1A4, SYK, SYVN1, TCF7, TDO2, TFAP2B, TGFB2, TNMD, TRMT13, TSPO, TYROBP, UBA52, USF1, UTP14C, VGLL1, YARS1, ZBTB40, ZFAND2A, ZNF148
Column: bt-30-1-98-supple2.xlsx-GO_BP-Unnamed_839

Genes (132): ACP5, ACSS1, ACTC1, ADAM17, ADAMTS20, ADIPOQ, ARFGAP1, ARID4A, ASCL1, ATP6V0D1, BDNF, BIRC7, C8A, CACNA1D, CAV1, CBLB, CCK, CCL13, CCL8, CD3D, CD40, CEP63, CHCHD10, CXCL5, DCHS2, DDX54, DGCR8, DYSF, EBF2, ECSCR, EFCAB7, EPCAM, FOXO4, GADD45B, GINS1, GPR179, GRK1, GUF1, HAP1, HDAC11, ITCH, KMT2B, LCP1, LDHC, LIN28A, LMO4, LMX1B, LRP4, LRSAM1, MAP2K1, MAP3K19, MAPK1, MAPK6, MAS1, MGAT1, MMP12, MSRA, MSX2, MTMR6, NANOG, NCR1, NDEL1, NDUFS4, NEDD4, NEURL1, NGF, NGFR, NKX6-2, NOS2, NOS3, NUMB, OPA1, OPRK1, OTUD7B, P2RX7, PANK2, PAX6, PAX7, PCNP, PLCH2, POU1F1, PPT2, PRKACA, PROK1, PSAP, PSMD8, PSME2, PTPRD, RAP2A, RBM4, RNF111, ROM1, RPL5, RPS15A, RYR2, S100A8, SAXO6, SERPINA1, SERPINI1, SHC1, SIAH2, SKP1, SLIT1, SMARCA5, SNAP25, SPARC, SPATA6, SRC, SRSF2, SUPT4H1, TBC1D14, TBL1XR1, TGFA, TGFBR1, THRSP, TIFAB, TNIP2, TRIAP1, TRIM63, TRPV2, TRPV4, UBB, VAMP8, VAPB, VCAM1, WNK4, WWC2, XCL1, ZBTB5, ZEB1, ZFP36L1, ZP2
Column: bt-30-1-98-supple2.xlsx-GO_BP-Unnamed_840

Genes (131): ARHGAP6, ATP5F1A, ATP5F1E, AXIN1, BCL3, BECN1, BMP5, CACNA1F, CALM1, CAT, CBLN1, CCL14, CCL19, CCNP, CD28, CD33, CD40LG, CD63, CDC5L, CDC73, CDK5RAP3, COQ8B, CPLX3, CSRNP1, CX3CL1, CYP26B1, DCLRE1A, DOC2B, EEFSEC, HDAC4, HDGFL3, HIF1AN, HYAL2, KAT2B, KCTD17, LECT2, LHX5, LONRF1, LRP6, LRRC18, LY6D, LZTS2, MAD1L1, MAP2K6, MAP3K7, MAP3K9, MAPK3, MAPK7, MAPKAPK5, MAZ, MC1R, MGAT2, MMP14, MMP2, MST1, MTMR7, MUC1, MYL3, NEDD9, NGFR, NKX2-2, NOS3, OLR1, OPRM1, P2RY1, PAGR1, PALB2, PAX9, PCGF1, PIK3CA, PLAA, PLEKHF1, POU4F2, PRKAR1B, PRMT7, PSMD4, PSMD9, PTPRM, RAP2B, RBBP5, RELA, RGMA, RMND5A, RORA, RPL11, RRM2, RSAD2, RYR3, S100A9, SEMA6D, SERPINB6, SHH, SHLD2, SIRT7, SLC25A12, SLC39A13, SLIT3, SMAD3, SOD1, SOHLH1, SPIRE1, SPN, SPSB3, SRP19, SRSF3, STAT3, SUPT6H, SYT8, TCF15, TGFB1, TGFBR2, TIMP4, TLR9, TMBIM6, TMEM150C, TPST2, TRIM8, TRPM4, TRPM7, TTBK1, UBA52, UBC, USP17L1, VANGL2, VAPA, VGF, WDR35, WNK1, ZC3H12A, ZNF703, ZP3
Column: bt-30-1-98-supple2.xlsx-GO_BP-Unnamed_841

Genes (131): ADAMTS9, ADIPOR2, ARRB2, ASPN, ATAT1, ATP6V0C, AXIN2, BLM, BMP7, BMPR2, BRSK2, C1QBP, CACNB2, CARTPT, CASR, CCL15, CCL21, CCND1, CD3E, CDC14B, CDC25C, CDHR2, CDK5R1, CDK5RAP3, CDT1, CEP70, CFB, CHMP4C, DDR1, E2F8, EGLN1, EIF2AK2, ERRFI1, ESRP2, EZR, FOXN1, FOXP3, HES7, HYAL2, IL27RA, IL33, INPP5E, KCNQ4, LEP, LETM1, LOX, LRP6, LTBP2, MAP3K10, MAPK12, MAPK8, MBTPS1, MC1R, MC2R, MGARP, MGAT3, MIXL1, MMP9, MNDA, MT3, MTMR4, MYL4, NEFL, NEK1, NELFE, NKX3-1, NMNAT1, NOS1AP, NOTCH1, NPLOC4, NR4A3, NRXN1, OPHN1, OPRK1, OR4F21, ORMDL1, OSM, P2RY6, PAK6, PDE4B, PDGFB, PIK3CB, PLA2G4C, POU3F2, PRDM12, PRKAR2A, PTCH1, PTPRO, RAB17, RAE1, RARRES2, RBM47, RENBP, REXO4, RIC8A, RNF128, ROCK1, RPS6KA1, RUNX1, S100A10, S100A8, SEMA4A, SETSIP, SFTPA1, SIPA1L2, SMG7, SMURF1, SMURF2, SNX3, SOS1, SPATA2, SRC, SRP54, STMN3, SUPV3L1, TAL1, TCF21, TERF1, TEX15, TGFB1I1, THADA, THBS1, TPST1, TRIM37, TRIM46, TXNDC15, UBB, UBE2B, ZBED1, ZC3H12A, ZFP36L2
Column: bt-30-1-98-supple2.xlsx-GO_BP-Unnamed_842

Genes (132): ACBD5, ACTC1, ADTRP, AKR1C3, ANHX, ARHGAP20, ARRDC4, ASAH2, ATOX1, ATP5IF1, BCAS3, BCL2, BIRC7, BMPR1A, CACNB3, CAD, CALCR, CAPRIN2, CASP8, CASR, CATSPERB, CCL16, CCL2, CD36, CD3G, CEACAM1, CRACR2A, CTC1, CXCL11, DNAJC3, DUOXA2, ELL3, ELOVL4, EQTN, ESRP1, EXOC3L2, EXOSC4, FBXL17, FURIN, FZD3, GBF1, IL23A, INAVA, LDB1, LGALS3, LIMS1, LRP1, LRP5, MADD, MAP3K11, MAPK9, MC3R, MCF2, MGAT5, MMP12, MOG, MTAP, MUL1, MX2, MYO9A, NF1, NKX6-1, NODAL, NOTCH1, NOTCH3, NR4A3, NT5C1A, NTM, OPRL1, ORMDL3, OSBP, OXCT1, PAPPA2, PDGFD, PDXP, PIEZO1, PIEZO2, PIK3CD, PLPP1, POU4F1, PRDM12, PRKACB, PRKAG2, PSMD10, PSMD5, PTEN, PTGES2, PTPRS, RAB11A, REEP4, RILP, RPL5, RPS6KA3, RRAGC, RRAS, RTN4IP1, S100A9, SCN1B, SENP2, SERPINE2, SESTD1, SFRP1, SHH, SLC11A1, SMAD7, SNX3, SOX1, SRI, SRPK1, SRSF4, SUV39H1, TBX1, TBX22, TELO2, TEX14, TFAP2B, TGFB2, THBS2, TIMM50, TLR1, TLR10, TRAF4, TREM2, TWSG1, UBC, UBE2V2, UPF1, USP14, USP3, VIM, WLS, ZC3H10
Column: bt-30-1-98-supple2.xlsx-GO_BP-Unnamed_843

Genes (130): ABCB11, ABHD17A, AIMP2, ARMCX3, ATP1A1, ATP2C2, ATRX, BAG6, BAX, BCL2, BID, BMPR2, BMX, C8B, CALM2, CASP3, CASS4, CAV1, CCL1, CCL11, CCL17, CCN3, CD9, CDC6, CNOT4, COQ10B, CRIPT, CRTAM, CYBRD1, DDX21, DDX4, DGKI, FGF23, GBF1, GPAA1, GPRASP3, GRHL2, HAVCR2, IL17RC, IQGAP1, LAX1, LGALS8, LLGL1, LRP6, MAG, MAP2K1, MC4R, MCL1, MCUR1, MGST1, MINK1, MMP3, MNAT1, MOV10, MTERF3, MTMR3, MUL1, MYB, MYO9B, NF2, NME1, NOD2, NPC1, NUCKS1, NUDT1, OPA3, OPRM1, OR5B3, OXA1L, OXT, PBX1, PDE4D, PELI1, PGLYRP4, PIK3R1, POLH, POU4F2, PPM1A, PPM1D, PREX1, PRKAR2B, QKI, RBX1, RCN3, RDX, RORA, RPL10, RPS7, RXRA, SAA1, SCAMP1, SCRN2, SCYL2, SEMA7A, SERPINB10, SIAH2, SLC7A6OS, SMDT1, SPAST, SPHK2, SRF, SRPK2, SRSF5, ST6GAL2, STC2, STRA6, SYCP1, TAPBP, TCL1B, TEAD2, TEK, TEX12, TFAP4, TGFB3, TLR2, TMEM108, TMEM129, TRIM27, TRPM8, TRPV1, TRPV4, TSPO, UBA5, UCN, USP6, VASH2, WASHC5, XCL1, YY2, ZNF703
Column: bt-30-1-98-supple2.xlsx-GO_BP-Unnamed_844

Genes (131): ACSM3, AGPAT3, ALDH4A1, ALX1, ANO3, AP5Z1, ARHGAP21, ARNT, ARSB, ASCL5, BICD1, BMI1, BRAF, CALCR, CAV3, CCL18, CCL2, CD200, CD247, CDC25B, CHMP1B, CRIPTO, CTC1, CUL5, CX3CL1, DDX56, DEPDC1B, DGAT2, DMKN, DUSP16, EHMT1, EIF2AK3, GMFG, GSTO1, HAVCR2, HECTD3, HSD3B7, IDI2, KAT8, KDM2B, LAMTOR1, LEFTY2, LGALS9, LINGO1, LMAN1, LRRK1, LTA, MAEL, MAP2K4, MC5R, MDM2, MGST2, MMP9, MNDA, MTHFD1, MYBL1, NF1, NGF, NME2, NOX4, NPFF, NPPA, NPY2R, NRDC, NRP1, OR2H2, OR9K2, ORM1, OXSR1, OXTR, P2RX1, PAQR8, PBX3, PCYOX1, PHACTR4, PICALM, PIGR, PITPNA, POLR3D, PPARD, PPM1F, PPP1CA, PPP1R12A, PROS1, PSMD11, PSMD7, PSPN, PUS7, RAB11A, RELA, RGS2, RHOU, RNGTT, RP1, RPL26, RRAD, RTN4, RYR1, SDCBP, SEMA6D, SENP2, SESN2, SFRP2, SLC60A2, SLC8B1, SPG11, SPOCK1, SPSB4, SRSF6, STX1A, SYT7, TADA2A, TAF9B, TARBP2, TEX11, TFAP2A, TFRC, THBS4, THOC1, TLR3, TRAK2, UBE2D1, UCP2, UPF1, USP2, USP46, WASF1, WNT1, WNT4, YJU2, ZBTB7B
Column: bt-30-1-98-supple2.xlsx-GO_BP-Unnamed_845

Genes (129): ACR, AGPAT4, AJUBA, ANKRD16, ARHGDIB, ARRB1, ASB13, ATP1A2, BAP1, BCL2L1, CALM1, CALM3, CASP9, CCL19, CCL3, CCND1, CD4, CDC25C, CDON, CENPP, CLSPN, CXCL12, DAZ4, DBF4B, DCLRE1A, DMRT3, DPF2, EIF4E2, ENC1, EPC1, GMNN, GPR157, HACD1, IFT122, IRS2, ITCH, KLF13, LTB, M6PR, MAP1B, MAP4K4, MCEE, MCF2, MDM4, MGST3, MNAT1, MNT, MPL, MTHFR, MYBL2, MYO18B, NIBAN2, NKX3-1, NOS1, NOX5, NPY5R, NRP1, OPN1SW, ORAI1, ORM2, P2RX1, P2RX7, PABPN1, PAK1, PAK5, PARD3, PGAP1, PID1, PIK3CA, PKHD1, PPARG, PPP1R12B, PRDX2, PRKCD, PRNP, PRR9, PRSS2, PSMD12, RAB3D, REC8, RGS3, RHCG, RIC1, RIPK1, RPL38, RTKN, RYR2, SCN1B, SCX, SFRP1, SHOX, SKIC2, SLC23A1, SLC24A1, SLC28A3, SMO, SMURF1, SOCS5, SOS1, SPP1, SRSF7, SST, STX4, SYNGAP1, SYNGR3, TAF1, TARS1, TERF2IP, TESC, TET1, TFAP2B, TGFB1, TGFBR1, THRB, TLE6, TLR4, TMEM106B, TNFSF11, TP63, TRIM5, TRIP10, UBE2D2, UBE2L6, UNG, USP10, WASL, WDR59, WNT10B, WNT5B
Column: bt-30-1-98-supple2.xlsx-GO_BP-Unnamed_846

Genes (130): ACAD10, ADTRP, AKR1C3, ARL2, ASAH1, ASB16, ATAD1, ATP2B1, BCL11A, BCL2, BDH2, CALM1, CALR, CAPRIN1, CBR1, CCL20, CCL21, CCL4, CD200, CD40, DCP1A, DUOXA2, EIF2AK3, ELL3, ETAA1, FZD9, GGNBP2, GPHRB, HDAC3, IL20, KCNAB3, KIF13A, KLHL36, LAMTOR3, LARGE1, LHX1, LIN28A, LONP2, LTF, MAP3K1, MARK1, MED1, MET, MNDA, MPP1, MTR, MYC, NAB2, NFE2L1, NOS2, NQO2, NR4A3, NT5E, NUP98, OR13A1, OR4M1, OSM, P2RX3, P2RY1, PHIP, PIAS1, PIGO, PIK3CB, PPARD, PPP1CB, PRKCB, PROX1, PRSS3, PRXL2A, PSMD13, PSMD8, PTCH1, RAC1, RAPGEF2, RC3H2, REC8, RET, RGS4, ROCK2, RPA1, RPS3, RPS6KA5, RTRAF, S100A1, SACK1D, SCN2B, SH3RF1, SHANK1, SHANK3, SIM2, SKP1, SLC12A6, SLC39A8, SMAD2, SMAD3, SMYD3, SNX1, SOCS2, SORT1, SOX17, SPAG16, SPTA1, SRC, SRSF5, STAT3, STXBP1, SUSD2, SYNGR2, TAF5, TEC, TGFB1, TGFB2, TGFBR2, THADA, THY1, TLR5, TNFRSF14, TNKS2, TRIM27, TRIM54, UBE2D3, USP3, USP8, VAMP3, VDAC2, WNT3A, WT1, XPO4, YEATS4, ZNF691
Column: bt-30-1-98-supple2.xlsx-GO_BP-Unnamed_847

Genes (133): ACHE, ADAP2, AKAP6, ANKRD13A, ARHGAP23, ARHGEF5, ARRDC1, ATP1A3, ATP5PB, BCL3, BMAL1, BRAF, C8G, CAB39L, CALCA, CAMK1, CARD11, CASP1, CBS, CCL21, CCL24, CCL3L3, CCL5, CD4, CDC34, CFLAR, CHPT1, CORO1B, CREB3L2, CXCL9, CYB5B, DDX49, EIF2AK4, EIF4ENIF1, FADD, FBXO31, FIGNL1, FXR2, GADD45B, GPR68, HAT1, HIF3A, HMGA2, KCNE2, KIF26B, KMO, LRP4, LRRC8E, LRRN3, LTK, MAP3K3, MASP1, MEPCE, MFHAS1, MNT, MPL, MTRR, MYO18A, NANOG, NAV3, NBN, NBR1, NCOA1, NDUFA13, NODAL, NOS3, NR4A3, NTF3, OGT, OR5H6, OXCT1, P2RX4, P2RY4, PAK2, PDGFD, PIEZO2, PIK3CD, PINK1, PIP4K2B, PLCG1, PPAT, PRDX6, PRKCD, PSMD9, PSME1, PTEN, RAB2B, RAC3, RET, RGN, RGS4, RLF, RNF216, ROR2, RPA2, RPS4X, RSPO3, RUBCN, S100A7, SAG, SCN5A, SIL1, SIX1, SLC44A4, SMAD3, SMAD4, SMAD7, SNAP29, SNX2, SOCS1, SOS1, SPTAN1, STAT5A, STRA6, SURF1, SYNGR1, TAF6, TCOF1, TEK, TGFB2, TGFB3, TGFBR3, TIE1, TRA2B, TRIM68, TRIM72, TSPAN6, VAPB, VEGFA, WDPCP, WWOX, XBP1, ZNF703
Column: bt-30-1-98-supple2.xlsx-GO_BP-Unnamed_848

Genes (130): ACTR3B, ADIPOR2, AFAP1, AGBL5, AGGF1, ARID4B, ARRB2, ASGR1, ATG3, ATG5, ATL1, ATOH8, ATP12A, ATR, BAAT, BID, CAV1, CBFB, CCL22, CCL7, CD200, CD40LG, CD74, CDK5R1, CEP290, CYP4F2, DCSTAMP, DEFB103A, DYRK3, FCHSD1, GAL3ST1, GTF2H5, HEG1, HGS, KDM7A, KLK7, KMT2D, LMNA, LUM, LYN, MAGOH, MAP3K4, MAPKAPK2, MBD3L1, MCUR1, MLN, MLXIPL, MMUT, MPDZ, MTA1, MYH9, NCBP1, NCOA4, NOS1, NOTCH1, NRXN1, NTF4, NUCB2, OLR1, OR52E1, OXT, P2RX5, PAK3, PALS1, PCSK4, PDE5A, PDZD7, PIK3CG, PIRT, PLEKHN1, POFUT3, POU5F1, PPARG, PRAMEF11, PRKCE, PRR5L, PSME2, PTGER1, PTGES2, PTN, RAB11B, RAP1A, RASSF5, RBM15, RBX1, RELN, RHEX, RIT2, RNF122, ROCK1, RPA3, RPRM, RPS6KA1, SALL1, SCN7A, SELENOS, SERPINB3, SHC3, SIX3, SKP2, SLC45A3, SMAD4, SMURF1, SOD1, SOX4, SPRN, SPRY4, SPTB, STAT1, STC1, SUCLG2, TAF7, TET1, TGFA, TGFB3, TGFBR2, THBS1, TIMP1, TMEM38B, TMF1, TSPYL2, TUBB1, UBE2N, UBE2Q2, VAMP1, VAPA, VHL, YWHAG, ZNF106, ZPR1
Column: bt-30-1-98-supple2.xlsx-GO_BP-Unnamed_849

Genes (127): AKR1B10, APPL2, ARHGAP15, ARRB2, ASIC1, AVPI1, B3GNT9, BCL6, CA2, CACNA2D2, CALCR, CAMK2A, CAMSAP3, CBL, CBLL1, CCL23, CCL8, CCNK, CD44, CDK12, CEMIP, CPEB1, CRTC3, CX3CL1, CYP26B1, DDX56, DGKI, DOCK7, GDF5, GKAP1, HAP1, HKDC1, HTRA1, KLF10, KLK6, L3MBTL3, LATS1, LHX3, LMX1A, LRAT, LYL1, MAK, MAP3K5, MATN2, MED1, MPO, MVD, MYH10, NAA35, NCF2, NFKBIE, NKX2-1, NOTCH1, NPPA, NR4A2, NRARP, NRXN2, NTRK1, OPHN1, OR13G1, OR5H2, OXTR, P2RX7, PAFAH1B1, PARP9, PCM1, PDCD1LG2, PER2, PEX5L, PIK3R1, PIK3R3, PLD1, PPP2CA, PRAMEF6, PRKN, PRKRA, PSMD10, PTGER3, PTK6, RAB29, RAP2A, RND2, ROCK2, ROPN1, RPE65, RPL5, RUNX1, SCN10A, SEC14L1, SERPINB4, SGK1, SHANK3, SHB, SHLD2, SKI, SLK, SMAD1, SMOC2, SOS1, SOX9, SPTBN1, SPTLC2, STAT5B, STK10, SUCLG1, TAF9, TGFB1, TGFBR1, TGIF1, THOC1, TIFA, TMX1, TNF, TNKS, TRPM1, TUT7, UBE2V1, ULK1, UPF3B, VAMP7, VANGL2, VIL1, WLS, WWC3, YEATS4, ZDHHC6, ZNF706
Column: bt-30-1-98-supple2.xlsx-GO_BP-Unnamed_850

Genes (124): ABHD14B, ALS2, ANKRD49, AP3D1, ASGR2, ATP1A4, ATP2A2, ATP2B4, ATP6V1F, AVPR1A, AXIN1, AZIN1, BANF1, BCCIP, BCL6, BECN1, BIK, BLM, BPIFB1, CABP1, CAMK1, CCL19, CCL24, CD276, CD47, CD81, CEACAM1, CLEC7A, CUBN, CUL4A, DHRS3, EED, EEF1E1, FKBP10, FOSL1, GFOD2, GRHL2, HMGA2, IL25, INPP5K, IRS2, ITFG2, KAT8, KNDC1, LEF1, LIN28A, LMO4, LOX, MAL, MAOB, MAZ, MEN1, MIB1, MOB2, MPZ, MVK, NCF4, NDEL1, NOTCH2, NRARP, NTRK2, OR4K5, OTOF, P2RX1, P2RY1, P2RY12, PAF1, PARP14, PAWR, PELI1, PHLDB2, PKM, PKN1, PLA2G3, PLEK, PLPP1, PNPLA2, PPP2R1A, PRTN3, PSD, PTEN, PTGER4, RASA1, REC8, RGS21, RLIM, RNF4, RPL11, RPL26, RRN3, SAT1, SCG5, SCNN1A, SEMG1, SESN2, SHC1, SKIL, SMAD2, SOCS6, SOX10, SPARC, SPTBN2, STAT6, STX4, SUCLA2, SUMO1, SYNPO2L, SYT12, TAF1, TAF10, TARM1, TGFB2, TGFBR2, TH, TIA1, TLL2, TMEM67, TNFAIP3, UBA5, UPF3A, VIP, ZFHX3, ZNF430, ZPR1
Column: bt-30-1-98-supple2.xlsx-GO_BP-Unnamed_851

Genes (125): ADGRB3, ASH1L, ATP1B1, ATP5MC1, AZU1, BICD1, BMP2, BRAP, BST1, C1QBP, C9, CACNA1A, CBL, CBR4, CCL20, CCL25, CD14, CD19, CD36, CD53, CDH23, CDK5RAP3, CDT1, CES2, DCSTAMP, DIXDC1, EDA2R, EXOC3L4, FABP9, FAHD1, FGF23, FOSL1, FRMD7, GDPD5, HPS4, INSIG2, IQGAP1, JAGN1, KIRREL1, KLK14, LGR5, LOXL2, LPIN3, MAOA, MAP1A, MAP1B, MET, MOCS1, MRE11, MSH2, MTMR2, MYH3, MYOG, NCOA4, NDP, NEURL3, NPM1, NPPC, NTN4, NTRK3, NUP85, OR2B3, OR2H2, P2RX4, P2RX7, P2RY4, PAK1, PAQR5, PAX7, PEA15, PGAP1, PKNOX1, PLA2G6, PLAAT1, PLK1, POLE4, PPA1, PPARA, PRAMEF7, PSEN1, PSENEN, PSMD11, PTK7, RASSF2, RCN3, RHOJ, RIPK1, RNF5, ROCK1, RPS3, RPS6KB1, RRAGC, RSF1, SCIN, SCN5A, SCNN1B, SDC1, SGTA, SHC1, SLC13A3, SMAD3, SOX11, SPAST, SRC, SS18L2, STC2, STK11, TAF12, TAF6, TECR, TGFB3, TGFBR3, TGFBRAP1, THBS1, TIAL1, TLE6, TLR2, TMEM100, TMEM259, TNFRSF1A, TRIM72, UBE2Z, WDR24, WFS1, WLS
Column: bt-30-1-98-supple2.xlsx-GO_BP-Unnamed_852

Genes (128): ABCC8, ABHD6, ACTR5, AICDA, ASNS, ATG13, ATP1B2, ATP2B1, ATP5F1B, ATP5IF1, ATP6V1H, AVPR1B, B2M, BCL11B, BDKRB1, CACNA1B, CACNG7, CALM1, CALM2, CALM3, CASP8, CATSPERB, CBLB, CC2D2A, CCL21, CCL23, CCL3L3, CD19, CD58, CDON, CEACAM1, COL18A1, CPNE1, CSRP3, CXCL6, DENND1A, DERL3, DOLPP1, FBXO38, FMN2, FZD4, HIP1R, ING4, KAT2B, KCNG4, KDM5C, KITLG, KYAT1, LEFTY2, LRP1, MAP2, MAP3K7, MCC, MOCS2, MRPL33, MSN, MYH4, NBR1, NEDD9, NIN, NPY5R, NR4A3, NRP2, NSUN2, OR11H12, OR2J1, OR51G1, P2RX7, PAFAH1B1, PBK, PEBP1, PEG3, PKP1, PLP1, PNPT1, POMGNT2, PPARD, PPIB, PPP1R12A, PPP3CA, PRAMEF1, PRAMEF25, PROK2, PSAP, PSMD12, RND2, ROCK1, ROR2, ROS1, RPS6KA1, SCNN1G, SDC4, SEC16B, SETMAR, SHH, SHMT1, SLC11A1, SLC28A3, SLC30A5, SMAD4, SOCS6, SP1, SPC25, SPINK2, SRF, SSH2, STX4, STX8, TAF7, TCAP, TGM2, TIAM1, TLR3, TMEM14B, TNF, TNFRSF1B, TP63, TRIP12, TSLP, TSPO, UFD1, UQCC2, VAPA, VPS16, WDR74, WNT1, ZC3H15, ZC3H8
Column: bt-30-1-98-supple2.xlsx-GO_BP-Unnamed_853

Paper: PMC8724844 (part 121 of 138)
